Paper: PMC9729304 (part 11 of 25)
Gene lists read by software from the paper's tables and supplementary files (Rummagene). Names were converted to human gene symbols, whatever the organism studied; row order is not kept.

Column: 41467_2022_35043_MOESM8_ESM.xlsx-SD_TGFBRi_cluster3-gene
Caption: cell expressing G2/M cell cycle phase markers (G2/Mhigh) or progenitor-like cells expressing alveolar markers (Elf**5**)  Supplementary Dataset 5
Genes (1156): AADAT, ABHD14B, ABHD17B, ABRACL, ACAA2, ACACB, ACLY, ACP3, ACP6, ACSL1, ACTA1, ACTA2, ACTB, ACTG2, ACTN1, ACTR3, ACY1, ADAM17, ADAMTS9, ADD3, ADGRG1, ADGRL2, ADI1, ADM, ADSS2, AEBP1, AFAP1, AFDN, AGRN, AGTRAP, AKAP12, AKR1B1, ALCAM, ALDH2, ALDOA, ALDOC, ALPL, AMD1, ANGPTL4, ANKRD11, ANO1, ANXA1, ANXA11, ANXA2, ANXA4, ANXA5, ANXA6, ANXA8, AP1S3, APEX1, APH1A, APLP2, APOE, APRT, AQP1, AQP5, AR, ARC, AREG, ARF3, ARG2, ARHGDIA, ARL13B, ARL4A, ARL6IP5, ARPC1A, ARPC1B, ARRDC1, ARRDC4, ATF3, ATP1A1, ATP1B3, ATP2A2, ATP2B1, ATP2C2, ATP5F1A, ATP5F1B, ATP5F1E, ATP5MC1, ATP5MC3, ATP5ME, ATP5MG, ATP5MK, ATP5PD, ATP5PO, ATP6V0E1, ATP6V1B1, ATP6V1G1, ATRN, ATXN10, AVPI1, AXL, AZIN1, B3GALNT1, B3GNT2, BAG3, BAMBI, BARX2, BASP1, BBX, BCAM, BCHE, BCKDHB, BCL3, BCL7C, BCO2, BGN, BICDL2, BIRC2, BLOC1S6, BOLA2, BRICD5, BRK1, BRMS1, BSPRY, BST2, BTAF1, BTG1, BTG2, BTN1A1, BZW1, CABCOCO1, CACNA2D1, CADPS2, CALD1, CALU, CAMK4, CAPG, CAPN6, CAPZB, CARHSP1, CATSPERZ, CAV1, CAVIN1, CAVIN3, CBLC, CCDC107, CCDC50, CCDC88A, CCL7, CCN1, CCN2, CCND1, CCNL1, CCT6A, CD14, CD164, CD164L2, CD200, CD24, CD320, CD47, CD48, CD59, CD63, CD74, CD81, CD82, CD99, CDC42EP1, CDC42EP3, CDC50B, CDCP1, CDH1, CDH13, CDH3, CDK17, CDK2AP1, CDK2AP2, CDKN1C, CDO1, CDR2, CDV3, CEACAM1, CEBPB, CEBPD, CENPV, CERT1, CFI, CFL1, CGNL1, CHAC1, CHD1, CHD7, CHI3L1, CHIC2, CHMP2A, CHMP4C, CHST1, CIAO2A, CIB1, CIB2, CIRBP, CISH, CITED1, CITED2, CKB, CKS2, CLCA1, CLDN3, CLDN4, CLDN7, CLDN8, CLIC1, CLTA, CLU, CMPK1, CMTM8, CNIH4, CNN1, CNN3, CNPY2, COA3, COL12A1, COL14A1, COL16A1, COL17A1, COL18A1, COL2A1, COL4A1, COL4A2, COL4A5, COL5A2, COL7A1, COL9A2, COMT, COPB1, COTL1, COX16, COX17, COX4I1, COX5A, COX5B, COX6A1, COX6B2, COX6C, COX7A2, COX7B, COX8A, COXFA4, CP, CPNE8, CRABP2, CRB3, CREB5, CRELD1, CREM, CRIP1, CRIPT, CRISPLD2, CRYAB, CRYL1, CRYM, CSAD, CSN1S1, CSN2, CSN3, CSRP1, CST6, CSTB, CTBP2, CTNNAL1, CTNND2, CTSA, CTSB, CTSC, CTSD, CTSE, CTSH, CTSZ, CXCL1, CXCL14, CXCL16, CXCL2, CXCL3, CYB561, CYB5A, CYP24A1, CYP51A1, DAAM1, DAB2, DAD1, DAG1, DAPK1, DCLK1, DDAH2, DDIT3, DDIT4, DDOST, DDRGK1, DDT, DECR1, DERA, DEXI, DLK1, DLK2, DLL1, DNAJA1, DNAJB1, DNAJC3, DNASE2, DPEP1, DPYSL3, DSC3, DSP, DST, DSTN, DUOX1, DUOXA1, DUSP14, DUSP22, DUSP5, DUSP6, DUSP7, DYNLT3, ECHDC1, ECI1, EDF1, EEF1G, EFEMP2, EFNA1, EGFL8, EGR1, EHD4, EHF, EID1, EIF2B2, EIF2S2, EIF3M, EIF4A2, EIF4G3, ELF3, ELF5, ELOC, EMD, EMID1, ENAH, ENO1, ENPP3, EPAS1, EPB41L2, EPCAM, EPHA2, EPRS1, EPS15, EPS8L2, EPSTI1, ERAP1, ERBB3, ERLEC1, ERRFI1, ESD, ESRP1, ETF1, ETHE1, ETS1, ETV4, ETV5, EVA1C, EVL, EZR, F11R, F3, FABP3, FABP5, FADS1, FAM13C, FAM177A1, FAM20C, FAM89B, FASN, FAT1, FBLIM1, FBLN2, FBXL22, FBXO11, FBXO32, FBXO6, FDPS, FDX2, FERMT1, FERMT2, FGF1, FGFR1, FGFR2, FGFRL1, FHIP2A, FHL3, FJX1, FKBP7, FKBP9, FLNA, FLOT1, FLT1, FMOD, FOS, FOSB, FOXP1, FRK, FRMD6, FRMD8, FST, FSTL1, FTH1, FUCA1, FURIN, FYN, G0S2, GABARAP, GABARAPL2, GADD45A, GADD45B, GADD45GIP1, GAPDH, GAS6, GATA3, GATD3, GDA, GDF15, GEM, GFUS, GGH, GJA1, GJB2, GK, GKAP1, GLO1, GLRX5, GLS, GLUL, GNAI2, GNB2, GNE, GNG10, GNG13, GNL2, GNL3, GOLIM4, GOLM2, GOT2, GP2, GPC1, GPC4, GPM6B, GPNMB, GPSM3, GPX7, GPX8, GRB7, GRPEL2, GSN, GSS, GSTA4, GSTO1, GSTP1, H1-4, H3-3B, H4C2, HACD1, HAS2, HBEGF, HDAC2, HEPACAM2, HERPUD1, HEXA, HIBADH, HIF1A, HINT2, HK1, HK2, HMGB2, HMGN2, HMOX1, HNRNPA1, HNRNPA2B1, HNRNPD, HNRNPLL, HOPX, HS3ST1, HS6ST1, HSD11B1, HSDL2, HSP90AA1, HSP90B1, HSPA14, HSPA1B, HSPA4, HSPA5, HSPA8, HSPA9, HSPB1, HSPH1, HTRA1, ICA1, ICAM1, ID2, ID4, IDI1, IER5, IFITM1, IFNGR1, IFNK, IGFBP2, IGFBP3, IGFBP4, IGFBP5, IGFBP7, IL17B, IL18, IL33, IL6R, INHBB, INSIG1, IPO5, IQGAP1, IRF1, IRF6, IRS2, IRX1, IRX4, ISG15, ISG20, ISYNA1, ITGA1, ITGA3, ITGA6, ITGA8, ITGB1, ITGB6, ITM2B, ITPKC, ITPR1, JAG2, JAM3, JDP2, JUN, JUNB, JUND, JUP, KANK1, KCNK1, KCNK5, KCNN4, KDELR1, KDELR3, KIF5B, KIRREL1, KIT, KITLG, KLC3, KLF4, KLF6, KLHL21, KLHL29, KRT14, KRT15, KRT16, KRT17, KRT18, KRT19, KRT23, KRT5, KRT7, KRT8, LALBA, LAMA1, LAMA5, LAMB1, LAMB3, LAMC1, LAMC2, LAMTOR2, LAMTOR5, LBP, LCMT1, LCN2, LDHA, LDHB, LGALS1, LGALS3, LGALS7, LGALS9, LGMN, LHFPL6, LIMA1, LIPE, LIX1L, LMO1, LMO4, LMO7, LMOD1, LPIN2, LPL, LRP1, LRRC8C, LRRC8D, LRRFIP1, LRRN1, LSR, LTBP2, LUZP1, LXN, LYN, LYPD3, MAFB, MAGED1, MAGED2, MAGI3, MAN2A1, MAN2B1, MANF, MAP1B, MAP1LC3A, MAP3K8, MAPKAPK2, MAPKAPK3, MAPRE1, MAT2A, MATN2, MBNL2, MBP, MCEE, MDFIC, MDH2, MDK, MDM2, ME1, METTL9, MFGE8, MGLL, MGP, MGST1, MGST3, MIA, MIDEAS, MIEN1, MKNK2, MLF1, MMP2, MPC1, MPDU1, MPZL2, MRFAP1, MRPL14, MRPL41, MRPL54, MRPL57, MRPS12, MRPS14, MRPS18A, MRPS24, MRPS33, MRPS6, MSRB1, MSRB3, MT-ND1, MT-ND2, MT-ND3, MT-ND4, MT-ND4L, MT1M, MT2A, MTHFD2, MUC15, MVP, MYCBP2, MYG1, MYH11, MYL6, MYL9, MYLK, MYO6, MYOF, N4BP1, NANS, NARS1, NASP, NAV2, NAXD, NCK1, NCOA7, NDFIP1, NDRG1, NDUFA11, NDUFB11, NDUFB2, NDUFB5, NDUFB8, NDUFB9, NDUFS8, NECTIN1, NECTIN2, NECTIN4, NEDD4, NEDD9, NEXN, NFE2L2, NFIA, NFKBIA, NFKBIZ, NFS1, NHERF1, NIBAN1, NIPSNAP3B, NME3, NNAT, NOLC1, NPC2, NPDC1, NPTN, NR1I4, NR4A1, NRARP, NRG1, NRTN, NT5DC2, NT5E, NTAN1, NTRK3, NUCB2, NUCLEOLIN, NUDT2, OASL, OAT, OAZ1, OCLN, ODC1, OGFRL1, OLAH, OLFM2, ORAI1, ORMDL2, OSMR, OVOL1, P2RX4, P3H1, P3H3, PALM2AKAP2, PALS1, PAPSS1, PAQR6, PARD3, PARD6B, PARD6G, PARK7, PARP9, PAWR, PCP4, PDCD4, PDCD6IP, PDCL3, PDE4B, PDGFA, PDK4, PDLIM3, PDLIM4, PDLIM7, PDPN, PDZK1IP1, PEBP1, PELO, PERP, PFDN5, PFKP, PFN1, PGAM1, PGF, PGK1, PHB1, PHLDA1, PHLDA3, PHPT1, PICALM, PIGX, PJA1, PKIB, PLA2G12A, PLAAT3, PLAC8, PLAGL1, PLAUR, PLEC, PLET1, PLIN2, PLK2, PLK3, PLOD1, PLP2, PLPP1, PLPP2, PLS3, PLSCR1, PLTP, PLXDC2, PLXNB2, PMEPA1, PMP22, PMVK, PNRC1, PODXL, POFUT2, POGLUT1, POLR1F, POLR2E, POP5, POPDC2, POSTN, PPFIBP1, PPIA, PPIC, PPIF, PPIL1, PPP1CA, PPP1R12A, PPP1R1B, PPP2CB, PRAG1, PRDX1, PRDX3, PRDX4, PRDX5, PRELP, PREX2, PRKAR1A, PRLR, PRMT1, PRNP, PROCR, PROM1, PRPF38B, PRR27, PRR7, PRSS22, PRSS8, PSAT1, PSENEN, PSMA6, PSMB10, PSMB9, PSME1, PSME2, PSPH, PTBP1, PTGDS, PTGES, PTMS, PTN, PTPRF, PTPRZ1, PVR, PXDC1, QSOX1, RAB11FIP1, RAB25, RAB5IF, RAB7B, RAB8B, RAC1, RAI14, RALBP1, RAN, RASAL2, RASL10A, RASSF4, RB1CC1, RBBP6, RBM3, RBM47, RBP1, RBP7, RBPMS, RCAN1, RCL1, RCN2, RCN3, RECQL, REEP5, RELL1, RELN, RER1, RFLNB, RGS2, RHEB, RHOJ, RHOV, RHPN2, RIN2, RNASEH2A, RNASET2, RND1, RND3, RNH1, RNPEP, ROBO2, ROCK1, ROGDI, RPL10A, RPL22L1, RPLP1, RPN1, RPS17, RPS2, RPS25, RPS27L, RPS6KA1, RRAGA, RRBP1, RSPO1, RSRP1, RTN3, RTN4, RUNX1, S100A6, SAMD4A, SAT1, SBNO2, SCARB1, SCG5, SCHIP1, SCNN1B, SDC1, SDC2, SDF2, SDF2L1, SEC11C, SEMA3C, SEMA5A, SERINC5, SERPINB5, SERPINB9, SERPINE1, SERPINF1, SERPING1, SERPINH1, SERTAD4, SESN2, SESTD1, SFR1, SFRP1, SGCG, SGK1, SH2D4A, SH3BGRL3, SH3GLB1, SH3YL1, SHISA8, SHMT2, SHROOM3, SIAH2, SLC14A1, SLC1A1, SLC20A1, SLC25A3, SLC25A39, SLC25A4, SLC25A5, SLC2A1, SLC30A4, SLC34A2, SLC35E4, SLC38A2, SLC3A2, SLC41A1, SLC44A1, SLC50A1, SLC5A8, SLC66A2, SLC6A14, SLC7A1, SLC7A11, SLC7A3, SLC7A5, SMAGP, SMAP1, SMARCA2, SMARCD2, SMIM22, SMIM3, SNAI2, SNAPC3, SNCG, SNORC, SNX18, SOCS5, SOD1, SOD2, SORBS1, SOSTDC1, SPARC, SPCS2, SPHK1, SPINT1, SPINT2, SPRY1, SPTBN1, SQSTM1, SREBF1, SRGN, SRPK2, SRPX, SSR2, ST14, ST3GAL1, ST6GALNAC2, STAP2, STARD10, STARD3, STAT5A, STK39, STOM, STRN3, SUB1, SUPT4H1, SVIL, SYF2, SYNCRIP, TAC1, TACC1, TACSTD2, TAF10, TAGLN, TALDO1, TAOK3, TAPBP, TARS1, TAS1R2, TAX1BP1, TAX1BP3, TBC1D9, TC2N, TCEAL9, TES, TF, TFAP2C, TGFB1I1, TGFB3, TGFBR3, TGIF1, TGM2, THBS1, THRSP, TIFA, TIMM13, TIMP1, TIMP2, TINAGL1, TIPARP, TLN1, TLN2, TM4SF1, TMBIM4, TMCC3, TMED10, TMED3, TMED4, TMED9, TMEM123, TMEM176A, TMEM179B, TMEM223, TMEM254, TMEM47, TMEM50B, TMEM51, TMEM59, TMOD3, TMPRSS2, TMPRSS4, TMSB10, TMSB4X, TMT1A, TNFRSF19, TNFRSF1A, TNFSF10, TNIP1, TNS3, TOMM20, TOP1, TOR1AIP1, TOR2A, TP53, TPBG, TPD52, TPD52L1, TPM1, TPM2, TRAPPC3, TRAPPC6A, TRIB1, TRIB3, TRIL, TRIM29, TRIM47, TRIOBP, TRPS1, TSLIG1, TSPAN2, TSPAN3, TSPO, TST, TTC28, TUBA1A, TUBB2A, TUBB6, TWF1, TXN, TXNDC17, TXNIP, TXNRD1, UAP1, UBE2L6, UBE2S, UCP2, UGDH, UGT1A1, UNG, UPK1B, UQCC3, UQCRH, UQCRQ, USP54, USP6NL, VASN, VASP, VAV3, VCAN, VCL, VDAC3, VEGFA, VIM, VMP1, VPS13C, VPS36, VPS37B, VTCN1, VWA1, WEE1, WFDC2, WLS, WNT4, WNT5B, WSB1, XDH, YAF2, YBX1, YWHAE, YWHAZ, ZBTB20, ZC3H12A, ZCCHC12, ZFAND2A, ZFP36, ZFP36L2, ZFP91, ZMIZ1, ZWINT

Column: 41467_2022_35043_MOESM8_ESM.xlsx-SD_TGFBRi_cluster4-gene
Caption: cell expressing G2/M cell cycle phase markers (G2/Mhigh) or progenitor-like cells expressing alveolar markers (Elf**5**)  Supplementary Dataset 5
Genes (936): AADAT, ABCG2, ABHD17B, ACACB, ACLY, ACP6, ACRBP, ACSL1, ACTA2, ACTB, ACTG2, ACTN1, ADAM17, ADAMTS1, ADAMTS4, ADAMTS9, ADGRG1, ADSS2, AEBP1, AFAP1, AFDN, AGPAT4, AGT, AKAP13, AKIRIN1, AKR1B1, ALDH2, ALDOA, ALDOC, ALPL, AMD1, ANGPTL4, ANKRD11, ANKRD22, ANO1, ANXA1, ANXA11, ANXA2, ANXA3, ANXA5, ANXA8, APH1B, APLP2, APOE, APP, AQP1, AQP5, AREG, ARF3, ARG2, ARL13B, ARL4A, ARL6IP5, ARPC1A, ARPC1B, ARRDC4, ATF3, ATF4, ATP1B3, ATP2A2, ATP2C2, ATP5F1B, ATP5F1E, ATP5ME, ATP5MG, ATP6V0C, ATP6V1B1, ATRN, AXL, AZIN1, B3GNT2, B4GALT5, BACE2, BAG1, BAG3, BAMBI, BAZ1A, BCAM, BCHE, BCL7C, BCO2, BECN1, BGN, BHLHE40, BIRC2, BLOC1S6, BMP7, BOK, BOLA2, BPGM, BRMS1, BSG, BTG2, BTN1A1, BZW2, C1R, C4B, CABCOCO1, CACNA2D1, CALD1, CALM2, CALML3, CALR, CALU, CAMK2N1, CAMK4, CAPG, CAPZB, CAV1, CAVIN1, CAVIN3, CCDC107, CCDC141, CCDC88A, CCDC88C, CCN1, CCND1, CCNG1, CD14, CD164, CD200, CD24, CD320, CD44, CD48, CD59, CD63, CD74, CD81, CD82, CDH1, CDH13, CDO1, CEACAM1, CEBPB, CEBPD, CEP85L, CFL1, CGNL1, CHAC1, CHD4, CHI3L1, CHIC2, CHL1, CHST1, CIRBP, CITED1, CITED2, CKB, CLCA1, CLDN3, CLDN4, CLDN7, CLIC1, CLINT1, CLTA, CLTB, CLU, CMBL, CMIP, CMPK1, CNN1, CNN3, COL14A1, COL17A1, COL18A1, COL4A1, COL4A2, COL4A5, COL5A2, COL7A1, COL9A2, COMT, COPS9, COTL1, COX5A, COX6A1, COX6C, COX8A, COXFA4, CP, CPNE8, CRABP2, CRB3, CREB5, CREM, CRIP1, CRISPLD2, CRYAB, CSAD, CSN1S1, CSN2, CSN3, CSNK1A1, CSRP1, CST3, CST6, CSTB, CTNNAL1, CTNND2, CTPS1, CTSB, CTSC, CTSE, CTSH, CTTNBP2NL, CXADR, CXCL1, CXCL14, CXCL16, CXCL2, CXCL3, CYB561, CYB5R3, CYBA, CYP24A1, CYP51A1, DAB2, DAPK1, DCLK1, DDIT3, DDIT4, DDT, DDX3X, DECR1, DEXI, DKK3, DLK2, DLL1, DMKN, DNAJA1, DNAJB1, DNAJC10, DNAJC3, DOCK8, DPEP1, DSC3, DSP, DST, DSTN, DUOX1, DUOXA1, DUSP1, DUSP14, DUSP5, DUSP6, DUSP7, DYNLL1, DYNLRB2, DYRK2, ECE1, ECHDC1, ECI1, EEF1D, EEF2, EFNA1, EFNB1, EGR1, EHD4, EHF, EIF4G3, EIF6, ELF5, ELOC, EMP1, EMP2, ENC1, ENPP3, EPB41L2, EPCAM, EPHA2, EPS15, EPS8L2, EPSTI1, ERRFI1, ETHE1, ETS2, ETV4, EVA1B, EVA1C, F3, FABP3, FABP5, FADS1, FAM177A1, FAM20C, FAM3C, FASN, FAT1, FBLIM1, FBXL22, FBXO32, FCGRT, FDPS, FERMT1, FERMT2, FGF1, FGFR1, FGFR2, FGFRL1, FHL3, FHOD3, FJX1, FKBP4, FKBP9, FLNA, FLT1, FMOD, FOS, FOSB, FOXP1, FRK, FRMD6, FRMD8, FST, FSTL1, FTH1, FURIN, G0S2, GABBR1, GADD45A, GADD45B, GADD45G, GALNT3, GAPDH, GATA3, GDA, GDF15, GEM, GFRA3, GGCT, GJA1, GJB2, GK, GLO1, GLS, GLUL, GMNN, GNAI2, GNE, GNG10, GNG13, GNL2, GOLIM4, GOLM2, GOLPH3, GOT2, GP2, GPC4, GPM6B, GPSM3, GPX1, GPX2, GPX8, GRPEL2, GSN, GSS, GSTP1, GTF2F2, H2AX, H3-3B, HACD1, HAS2, HBEGF, HDAC1, HDAC2, HDGFL3, HERPUD1, HEXIM1, HIF1A, HINT1, HIVEP3, HK2, HMGCS1, HMOX1, HNRNPA1, HNRNPD, HOOK1, HOPX, HS3ST1, HS6ST1, HSD11B1, HSDL2, HSP90B1, HSPA1B, HSPA2, HSPA5, HSPB1, HSPB8, HSPH1, HTRA1, ICA1, ICAM1, ID3, ID4, IDH2, IDI1, IER3, IER5, IFITM1, IFNGR1, IGFBP2, IGFBP4, IGFBP5, IGFBP7, IGSF8, IL17B, IL18, IL33, IL4R, IL6R, IMPDH2, IRF1, IRF6, IRS2, IRX1, ISCA1, ITGA1, ITGA3, ITGA6, ITGB1, ITGB6, ITM2B, ITM2C, ITPR1, ITPR2, IVNS1ABP, JAG1, JAG2, JAM3, JDP2, JMJD1C, JUNB, JUND, JUP, KANK1, KCNH1, KCNK1, KCNK5, KCNN4, KIF5B, KIT, KITLG, KLF13, KLF4, KLF6, KLHL21, KLHL29, KRAS, KRT14, KRT15, KRT17, KRT18, KRT19, KRT5, KRT7, KRT8, LALBA, LAMA5, LAMB1, LAMB3, LAMC1, LAMC2, LBP, LCN2, LDHA, LDLR, LGALS1, LGALS3, LGALS7, LGALS9, LHFPL6, LIPA, LIPE, LIX1L, LMNA, LMO1, LMOD1, LPL, LRP1, LRRC8C, LRRC8D, LRRFIP1, LTBP2, LTBP3, LTBP4, LUZP1, LYN, MAFB, MAFF, MAGED2, MAGI3, MAGT1, MAN1A2, MANF, MAP1B, MAP1LC3A, MAP3K8, MAP7D1, MAPKAPK2, MAPKAPK3, MARCKS, MAT2A, MATN2, MBNL2, MCEE, MDFIC, MDH2, MDK, MDM2, ME1, MET, METTL9, MFGE8, MGP, MGST1, MGST2, MIDEAS, MME, MMP2, MRFAP1, MSN, MSRB3, MT-ND1, MT-ND2, MT-ND4, MT2A, MTHFD2, MTMR10, MTSS1, MUC15, MUSTN1, MYCBP2, MYD88, MYH11, MYL6, MYL9, MYLK, MYO6, MYOF, N4BP1, NAMPT, NARS1, NASP, NBL1, NCK1, NCOA1, NDFIP1, NDFIP2, NDRG1, NDUFA11, NECTIN1, NEDD9, NEXN, NFAT5, NFE2L2, NFIA, NFIB, NGEF, NIBAN1, NIPSNAP3B, NME3, NNAT, NPC2, NPDC1, NPTN, NR1I4, NR4A1, NR4A2, NRDC, NRG1, NRTN, NT5E, NTRK3, NUCB2, NUDT4, OASL, OAZ1, OCLN, ODC1, OGFRL1, OLAH, OSMR, OTOS, OVOL1, P3H3, P4HB, PALM2AKAP2, PALS1, PAQR6, PARD6B, PAWR, PCP4, PDCD4, PDCD6IP, PDE4B, PDGFA, PDIA6, PDK4, PDLIM3, PDLIM4, PDLIM7, PDPN, PDZK1IP1, PDZRN3, PEBP1, PELI1, PERP, PFKP, PFN1, PGAM1, PGK1, PHB1, PHGDH, PHLDA1, PHLDA2, PHLDA3, PHYHD1, PIM3, PKIB, PLAAT3, PLAC8, PLAGL1, PLAT, PLAUR, PLCE1, PLEC, PLEKHA3, PLET1, PLIN2, PLK2, PLOD1, PLP2, PLPP1, PLPP2, PLS3, PLSCR1, PLTP, PMEPA1, PMP22, PODXL, POLR1F, POSTN, PPFIBP1, PPIA, PPIC, PPIF, PPP1CB, PPP1R12A, PPP1R12C, PPP1R14A, PPP1R15A, PPP1R18, PPP2R3A, PRDX2, PRDX4, PRDX5, PRDX6, PREX2, PRKAR1A, PRLR, PRMT1, PRNP, PROCR, PROM1, PROS1, PRR27, PRR7, PRSS22, PRSS8, PSPH, PTGDS, PTMS, PTN, PTPN1, PTPRZ1, PURB, PVR, PXDC1, QSOX1, RAB11FIP1, RAB1A, RAB21, RAB25, RAB5IF, RAB7B, RAB8B, RABAC1, RAI14, RASL11A, RASSF3, RASSF4, RB1, RB1CC1, RBP1, RBP7, RBPMS, RCAN1, RCL1, RCN2, RCN3, REEP5, RELL1, RELN, REM2, RFLNB, RHEB, RHOB, RHOJ, RHOV, RHPN2, RILPL1, RIN2, RND1, ROBO2, ROCK1, RPL10, RPL24, RPL7, RPLP0, RPLP1, RPN1, RPP21, RPS6KA1, RRAGA, RRAS, RRBP1, RSBN1, RSPO1, RSRC2, RTN1, RTN3, RTN4, RUNX1, S100A6, SAMD4A, SAT1, SCARB1, SCD5, SCG5, SCHIP1, SCNN1B, SCP2, SDC1, SDC2, SDC4, SEC11C, SEMA3C, SEMA5A, SERP1, SERPINB5, SERPINB9, SERPINE1, SERPINH1, SESN2, SESTD1, SFR1, SFRP1, SFT2D2, SGCG, SGK1, SH3GLB1, SHISA5, SHROOM3, SKP1, SLC12A2, SLC14A1, SLC1A1, SLC20A1, SLC25A4, SLC2A1, SLC30A4, SLC34A2, SLC35E4, SLC38A2, SLC3A2, SLC41A1, SLC50A1, SLC5A8, SLC66A2, SLC7A1, SLC7A11, SLC7A5, SLIT3, SMAD7, SMAGP, SMAP1, SMARCA2, SMARCE1, SMCHD1, SMIM22, SMIM3, SMOX, SMS, SMTN, SNAI2, SNAPC3, SNORC, SNX18, SOCS5, SOD1, SOD2, SPARC, SPCS2, SPHK1, SPINT2, SPRY1, SQLE, SRF, SRP14, SRSF3, SSR3, ST14, ST3GAL4, STEAP4, STIM1, STK39, STMN1, STOM, STRN3, SULF2, SVIL, SYNM, TACC1, TAF10, TAGLN, TAGLN2, TALDO1, TAP1, TAX1BP3, TBC1D9, TC2N, TCEAL9, TCF7L2, TEC, TES, TF, TFAP2B, TFAP2C, TGFB1I1, TGFB3, TGFBR3, TGIF1, TGM2, THRSP, TIFA, TIMP1, TIMP2, TINAGL1, TLN1, TM4SF1, TMCC3, TMED10, TMED9, TMEM123, TMEM147, TMEM165, TMEM254, TMEM51, TMEM59, TMPRSS2, TMPRSS4, TMSB10, TMSB4X, TNFRSF1A, TNS3, TOB1, TOP1, TP53, TPBG, TPD52, TPM1, TPM2, TRAM1, TRIB1, TRIB3, TRIOBP, TRPS1, TSC22D1, TSPAN2, TSPAN3, TSPAN7, TSPO, TUBA1A, TUBA1B, TUBA4A, TUBB, TUBB2A, TUBB4B, TUBB6, TWF1, TXN, TXNDC17, TXNIP, TXNRD1, UBC, UBD, UBE2S, UGDH, UGT1A1, UNG, UPK1B, UQCRH, UQCRQ, USP54, USP6NL, VASN, VASP, VAV3, VCAN, VCL, VDAC1, VDAC3, VEGFA, VIM, VMP1, VPS13C, VTCN1, VWA1, WFDC2, WLS, WNT11, WNT4, WNT5B, WSB1, WWTR1, XDH, YAF2, YBX1, ZBTB20, ZFAND5, ZFP36, ZFP36L1, ZFP36L2, ZFP91, ZWINT

Column: 41467_2022_35043_MOESM8_ESM.xlsx-SD_TGFBRi_cluster5-gene
Caption: cell expressing G2/M cell cycle phase markers (G2/Mhigh) or progenitor-like cells expressing alveolar markers (Elf**5**)  Supplementary Dataset 5
Genes (984): AADAT, ABCF1, ABCG2, ABHD17B, ACACB, ACLY, ACP6, ACRBP, ACSL1, ACTA2, ACTB, ACTG2, ACTN1, ADAM17, ADAMTS1, ADAMTS9, ADGRG1, ADGRL2, ADSS2, AEBP1, AFAP1, AGPAT4, AGT, AKAP13, AKIRIN1, AKR1B1, ALDH2, ALDOA, ALDOC, ALKBH5, ALPL, AMD1, ANGPTL4, ANKRD11, ANKRD22, ANP32E, ANXA1, ANXA11, ANXA2, ANXA3, ANXA5, ANXA8, APH1B, APLP2, APOE, AQP1, AQP5, AREG, ARF3, ARG2, ARL13B, ARL3, ARL4A, ARL6IP5, ARPC1B, ARRDC4, ATF3, ATF4, ATP13A4, ATP1B3, ATP2A2, ATP2B1, ATP2C2, ATP5F1B, ATP5F1E, ATP5ME, ATP5MG, ATP5PD, ATP6V1B1, ATRN, ATXN7L3B, AXL, AZIN1, B3GNT2, B4GALT5, BACE2, BAG3, BAMBI, BAZ1A, BCAM, BCHE, BCL7C, BCO2, BECN1, BGN, BHLHE40, BIRC2, BLOC1S6, BMP7, BOD1L1, BOK, BPGM, BRD1, BSG, BTG2, BTN1A1, BZW1, BZW2, C1R, C4B, CABCOCO1, CACNA2D1, CALD1, CALM2, CALML3, CALU, CAMK2N1, CAMK4, CAPG, CAPZB, CAV1, CAVIN1, CAVIN3, CCDC107, CCDC88A, CCN1, CCND1, CCNG1, CCNL1, CD14, CD200, CD24, CD320, CD44, CD48, CD59, CD63, CD81, CD82, CD99, CDCP1, CDH1, CDH13, CDO1, CEACAM1, CEBPB, CEBPD, CEBPZ, CEP85L, CFL1, CGNL1, CHAC1, CHD4, CHI3L1, CHIC2, CHL1, CHST1, CIRBP, CITED1, CITED2, CKAP4, CKB, CLCA1, CLDN3, CLDN4, CLDN7, CLIC1, CLINT1, CLTA, CLTB, CLU, CMIP, CNN1, CNN3, COL14A1, COL17A1, COL18A1, COL4A1, COL4A2, COL4A5, COL5A2, COL7A1, COL9A2, COMT, COPS9, COTL1, COX5A, COX6A1, COX6C, COX8A, COXFA4, CP, CPM, CPNE8, CRB3, CREB5, CREM, CRIP1, CRISPLD2, CSAD, CSF3, CSN1S1, CSN2, CSN3, CSNK1A1, CSNK1G2, CSRP1, CST3, CST6, CSTB, CTBP2, CTNNAL1, CTNND2, CTPS1, CTSB, CTSC, CTSE, CTSH, CXADR, CXCL1, CXCL14, CXCL16, CXCL2, CXCL3, CYB5R3, CYP24A1, CYP51A1, DAB2, DAPK1, DBN1, DCLK1, DDIT3, DDIT4, DDT, DDX39B, DDX3X, DECR1, DEK, DEXI, DKK3, DLK2, DLL1, DNAJB1, DNAJB9, DNAJC10, DNAJC3, DNAJC8, DPEP1, DPYSL3, DSC3, DSP, DST, DSTN, DUOX1, DUOXA1, DUSP1, DUSP14, DUSP6, DUSP7, DYNLL1, DYNLRB1, DYNLRB2, DYRK2, ECE1, ECHDC1, ECI1, EDF1, EEF1G, EGR1, EHD4, EHF, EID1, EIF4E3, EIF4G3, EIF6, ELF3, ELF5, ELOB, ELOC, EMD, EMP1, EMP2, ENC1, ENPP3, EPB41L2, EPCAM, EPHA2, EPRS1, EPS15, EPS8L2, EPSTI1, ERRFI1, ETHE1, ETS2, ETV4, EVA1C, F3, FABP3, FABP5, FADS1, FAM177A1, FAM20C, FAM89B, FASN, FAT1, FBLIM1, FBXL22, FBXO11, FBXO32, FCGRT, FDPS, FEM1B, FERMT1, FERMT2, FGF1, FGFR1, FGFR2, FGFRL1, FHL3, FHOD3, FJX1, FKBP4, FKBP9, FLNA, FLT1, FMOD, FOS, FOSB, FOXP1, FRK, FRMD6, FRMD8, FST, FSTL1, FTH1, FURIN, G0S2, GABBR1, GADD45A, GADD45B, GADD45G, GALNT3, GAPDH, GATA3, GDA, GDF15, GEM, GFRA3, GJA1, GJB2, GK, GLG1, GLO1, GLS, GLUL, GMNN, GNAI2, GNE, GNG10, GNG13, GNL1, GOLIM4, GOLM2, GOT2, GP2, GPC4, GPM6B, GPSM3, GPX1, GPX2, GPX8, GRPEL2, GSN, GSS, GSTA4, GSTO1, GSTP1, GTF2F2, H2AX, H2AZ2, H3-3A, H3-3B, H3-5, HACD1, HACD2, HAS2, HBEGF, HDAC1, HDAC2, HDGFL3, HERPUD1, HES1, HEXIM1, HIF1A, HINT1, HK2, HMGB2, HMGCS1, HMGN2, HMOX1, HNRNPA1, HNRNPA2B1, HNRNPD, HOOK1, HOPX, HRAS, HS3ST1, HS6ST1, HSD11B1, HSDL2, HSPA2, HSPA4L, HSPA5, HSPB1, HSPB8, HTRA1, ICA1, ICAM1, ID2, ID3, ID4, IDH2, IDI1, IER3, IER5, IER5L, IFITM1, IFNGR1, IFRD1, IGBP1, IGFBP2, IGFBP4, IGFBP5, IGFBP7, IL17B, IL18, IL33, IL4R, IMPDH2, ING2, INSIG1, IRAK2, IRF1, IRF6, IRS2, IRX1, IRX3, IRX5, ISCA1, ISG15, ITGA1, ITGA3, ITGA6, ITGB1, ITGB6, ITM2B, ITM2C, ITPKC, ITPR1, ITPR2, JAG1, JAG2, JAK2, JAM3, JMJD1C, KANK1, KCNH1, KCNK1, KCNK5, KCNN4, KIF5B, KIT, KITLG, KLF4, KLF5, KLF6, KLHL21, KLHL29, KRAS, KRT14, KRT15, KRT17, KRT18, KRT5, KRT7, KRT8, LALBA, LAMA5, LAMB1, LAMB3, LAMC1, LAMC2, LAPTM4A, LBP, LCN2, LDHA, LDLR, LGALS1, LGALS3, LGALS7, LHFPL6, LIFR, LIMA1, LIPA, LMNA, LMO1, LMOD1, LPCAT3, LPL, LRP1, LRRC8C, LRRC8D, LRRFIP1, LTBP2, LTBP3, LTBP4, LTBR, LUZP1, LY6E, LYN, MAFB, MAGED2, MAGOH, MAN2A1, MANF, MAP1B, MAP1LC3A, MAP3K8, MAP7D1, MAPK14, MAPKAPK2, MAPKAPK3, MAPRE1, MARCKS, MAT2A, MATN2, MBNL2, MBP, MCEE, MDFIC, MDH2, MDK, MDM2, ME1, MET, METTL9, MFGE8, MGP, MGST1, MGST2, MIDEAS, MKI67, MME, MMP2, MRFAP1, MSMO1, MSN, MSRB3, MT-ATP6, MT-ND1, MT-ND2, MT-ND3, MT-ND4, MT-ND5, MT2A, MTFR2, MTHFD2, MTMR10, MTSS1, MUC15, MUSTN1, MYCBP2, MYD88, MYH11, MYL6, MYL9, MYLK, MYOF, N4BP1, NABP1, NAMPT, NARS1, NASP, NBL1, NCK1, NDFIP1, NDFIP2, NDRG1, NDUFA11, NECTIN1, NEDD4, NEDD9, NEXN, NFAT5, NFE2L2, NFIA, NFKB1, NFKBIA, NFKBIZ, NGEF, NIBAN1, NIPSNAP3B, NNAT, NPC2, NPDC1, NPTN, NR1I4, NR4A1, NR4A2, NRDC, NRG1, NRTN, NT5E, NTRK3, NUCB2, NUCKS1, NUDT4, OASL, OAZ1, OCLN, ODC1, OGFRL1, OLAH, OSMR, OVOL1, P3H3, P4HB, PALM2AKAP2, PALS1, PAM, PAPSS1, PAQR6, PARD6B, PAWR, PBXIP1, PCP4, PDCD4, PDCL3, PDE4B, PDGFA, PDIA6, PDK4, PDLIM3, PDLIM4, PDLIM7, PDPN, PDZK1IP1, PEBP1, PELI1, PERP, PFKP, PFN1, PGAM1, PGK1, PGRMC1, PHAX, PHB1, PHF23, PHGDH, PHLDA3, PIK3CA, PIM3, PJA1, PKIB, PLAAT3, PLAC8, PLAT, PLAUR, PLEC, PLEKHA3, PLET1, PLIN2, PLK2, PLK3, PLOD1, PLPP1, PLPP2, PLS3, PLSCR1, PLTP, PMEPA1, PMP22, PNRC1, PODXL, POLR1F, POSTN, PPFIBP1, PPIA, PPIC, PPIF, PPP1R12A, PPP1R12C, PPP1R14A, PPP1R18, PPP2CB, PPP2R3A, PRDX1, PRDX2, PRDX4, PRDX5, PRDX6, PREX2, PRKAR1A, PRLR, PRMT1, PRNP, PROCR, PROM1, PROS1, PRP4K, PRPF38B, PRR27, PRR7, PRSS22, PRSS8, PSMA7, PSPH, PTGDS, PTGFRN, PTMS, PTN, PTPN1, PTPRZ1, PURB, PVR, PXDC1, QSOX1, RAB10, RAB11FIP1, RAB21, RAB5IF, RAB7B, RAB8B, RAI14, RAN, RAP2C, RASL11A, RASSF3, RASSF4, RB1, RB1CC1, RBM3, RBM47, RBM8A, RBP1, RBP7, RBPMS, RCAN1, RCN2, REEP3, REEP5, RELL1, RELN, REM2, RFLNB, RHEB, RHOB, RHOJ, RHOV, RHPN2, RIN2, RIPK4, RND1, ROBO2, ROCK1, RPL10, RPL7, RPLP0, RPLP1, RPS6KA1, RRAGA, RRAS, RSBN1, RSPO1, RSRC2, RTF1, RTN3, RTN4, RUNX1, S100A10, S100A6, SAMD4A, SAR1B, SAT1, SCARB1, SCD5, SCG5, SCGB2A1, SCHIP1, SCNN1B, SCP2, SDC1, SDC2, SDC4, SEC11C, SEMA3C, SEMA5A, SERP1, SERPINB5, SERPINB9, SERPINE1, SERPINH1, SESN2, SESTD1, SFR1, SFRP1, SGCG, SGK1, SH3GLB1, SHISA5, SHROOM3, SIN3B, SKP1, SLC12A2, SLC1A1, SLC20A1, SLC25A4, SLC2A1, SLC30A4, SLC34A2, SLC38A2, SLC3A2, SLC41A1, SLC50A1, SLC5A8, SLC66A2, SLC7A1, SLC7A11, SLC7A5, SLIT3, SMAD7, SMAP1, SMARCA2, SMARCE1, SMCHD1, SMIM22, SMIM3, SMOX, SMS, SMTN, SNAI2, SNAPC3, SNORC, SNRNP70, SOCS5, SOD1, SOD2, SPARC, SPHK1, SPINT2, SPRY1, SQLE, SREBF1, SRF, SRP14, SRRM1, SRSF3, SRSF7, SS18, SSB, SSR3, ST14, ST3GAL4, STEAP4, STIM1, STK39, STMN1, STOM, STRN3, SUB1, SVIL, SYNM, TACC1, TAGLN, TAGLN2, TALDO1, TAP1, TAX1BP3, TBC1D9, TC2N, TCEAL9, TCF7L2, TES, TF, TFAP2B, TFAP2C, TFRC, TGFB1I1, TGFB2, TGFB3, TGFBR3, TGIF1, TGM2, THBS1, THRSP, TIFA, TIMP1, TIMP2, TINAGL1, TLN1, TLN2, TM4SF1, TMA7, TMCC3, TMED9, TMEM123, TMEM165, TMEM254, TMEM51, TMEM59, TMPRSS2, TMPRSS4, TMSB10, TMSB4X, TNFRSF1A, TNS3, TOB1, TOMM20, TOP1, TP53, TPBG, TPM1, TPM2, TPM4, TRAM1, TRIB1, TRIB3, TRIOBP, TRIP6, TSC22D1, TSPAN2, TSPAN3, TSPAN6, TSPAN7, TSPO, TUBA1A, TUBA1B, TUBA4A, TUBB, TUBB2A, TUBB4B, TUBB6, TWF1, TXN, TXNDC17, TXNIP, UBC, UBE2E3, UBE2M, UBE2S, UBN1, UBXN1, UCP2, UGDH, UGT1A1, UPK1B, UQCR10, UQCRH, UQCRQ, USP54, USP6NL, VASP, VAV3, VCAN, VCL, VDAC1, VEGFA, VIM, VMP1, VPS13C, VTCN1, VWA1, WFDC2, WLS, WNK1, WNT11, WNT4, WNT5B, WWTR1, XDH, YAF2, YBX1, YBX3, YWHAG, YWHAQ, YWHAZ, ZBTB20, ZC3H12A, ZFAND2A, ZFAND5, ZFP36, ZFP36L2, ZFP91, ZWINT
